Gene lists read by software from the paper's tables and supplementary files (Rummagene). Names were converted to human gene symbols, whatever the organism studied; row order is not kept.

Genes (10): COL1A2, ERVV-2, ERVW-1, GAPDH, GCM1, IGFBP3, LRP1, NOTCH3, S100P, YAP1
Column: Table_3.docx-0-Description
Caption: Click here for additional data file

Paper: PMC9515983
